Paper: PMC10876206
Gene lists read by software from the paper's tables and supplementary files (Rummagene). Names were converted to human gene symbols, whatever the organism studied; row order is not kept.

Column: CAC2-44--s001.xlsx-Supplementary_Table_S5-Supplementary_Table_S5_The_log2FC_of_metabolic_rate-limiting_enzymes_for_each_subtype_of_iCCA
Genes (91): ACAA2, ACACA, ACACB, ACADL, ACADS, ACOX1, ADH1B, ADH1C, AFMID, ALAD, ALDH1A1, ALDH2, ALDOB, ALOX5, AMPD3, BCKDHA, BCKDHB, BDH1, CAD, CHSY1, CNDP1, CPT1A, CPT2, CTPS1, CTPS2, CYP27A1, DHCR24, DHCR7, ELOVL1, ELOVL7, ENTPD1, FASN, FBP2, FDFT1, FUT6, GATM, GCLC, GCSH, GFPT2, GK, GLS, GLS2, GNE, GNPAT, GPAM, GPAT3, GPAT4, GPD1, GPD2, GSTP1, HEPH, HK1, HK2, HK3, HMGCS1, HMOX1, IDH1, IDH2, ISYNA1, LSS, MAOA, NMNAT3, NT5E, OGDHL, P4HA1, PAPSS2, PCYT1A, PCYT2, PEMT, PFKM, PFKP, PHGDH, PKM, PLA2G4A, PNPO, PRODH, PSPH, PYGL, QPRT, RDH10, RRM1, SHMT2, SMS, SOAT1, SPHK1, SPHK2, SPTLC1, SPTLC2, SQLE, TK1, UCK2

Column: CAC2-44--s001.xlsx-Supplementary_Table_S10-Supplementary_Table_S10_The_correlation_between_the_abundance_of_metabolic_immune_checkpoints_and_the_proportion_of_microenvironmental_cells
Genes (6): BTK, CD38, CDK1, CDK7, ENTPD1, PRKDC
